Paper: PMC9929081
Source: Rummagene, which extracts columns of genes from supplementary tables. Genes are given as human symbols even where the study used another organism, and not in the table's order.

Column: 41467_2023_36310_MOESM4_ESM.xlsx-gene_signature-Supplementary_Data_1_The_detailed_gene_signatures_for_cell_function
Caption: cells, antigen-presenting, pro-angiogenic, phagocytotic, pro-inflammatory, anti-inflammatory, and proliferative function gene signatures for myeloid cells, M**1**  Supplementary Data 1
Genes (28): CCL5 CCR7 CD40 CD68 CD80 CD86 CLEC7A CXCL10 CXCL11 CXCL9 FCGR1A FCGR2A FCGR3A IDO1 IFNG IL12B IL1A IL1B IL6 IRF1 IRF5 KYNU MARCO MERTK NOS2 TLR2 TLR4 TNF

Column: 41467_2023_36310_MOESM4_ESM.xlsx-gene_signature-Unnamed_1
Caption: cells, antigen-presenting, pro-angiogenic, phagocytotic, pro-inflammatory, anti-inflammatory, and proliferative function gene signatures for myeloid cells, M**1**  Supplementary Data 1
Genes (50): ARG1 ARG2 CCL13 CCL17 CCL18 CCL20 CCL22 CCL24 CCL4 CD163 CD200R1 CD209 CD274 CD276 CLEC10A CLEC7A CSF1R CTSA CTSB CTSD EGF FASLG FCER2 FCGR2A FN1 IL10 IL1R2 IL1RN IL4R IRF4 LYVE1 MARCO MMP14 MMP19 MMP9 MRC1 MSR1 PDCD1LG2 PPARG TGFB1 TGFB2 TGFB3 TNFSF12 TNFSF8 VEGFA VEGFB VEGFC VEGFD VTCN1 WNT7B

Column: 41467_2023_36310_MOESM4_ESM.xlsx-gene_signature-Unnamed_2
Caption: cells, antigen-presenting, pro-angiogenic, phagocytotic, pro-inflammatory, anti-inflammatory, and proliferative function gene signatures for myeloid cells, M**1**  Supplementary Data 1
Genes (14): CCL17 CCL2 CCL22 CCL3 CCL4 CCL5 CCL7 CCL8 CXCL10 CXCL2 CXCL9 IL1B SOCS3 TNF

Column: 41467_2023_36310_MOESM4_ESM.xlsx-gene_signature-Unnamed_3
Caption: cells, antigen-presenting, pro-angiogenic, phagocytotic, pro-inflammatory, anti-inflammatory, and proliferative function gene signatures for myeloid cells, M**1**  Supplementary Data 1
Genes (25): AXL CCL13 CCL18 CCL22 CD163 CD163L1 CHI3L1 F13A1 FOLR2 GPNMB IL10 IL11 IL13 IL18BP IL1R2 IL1RN IL4 MERTK MRC1 MSR1 SELENOP STAB1 TGFB1 TNFRSF1A TNFRSF1B

Column: 41467_2023_36310_MOESM4_ESM.xlsx-gene_signature-Unnamed_4
Caption: cells, antigen-presenting, pro-angiogenic, phagocytotic, pro-inflammatory, anti-inflammatory, and proliferative function gene signatures for myeloid cells, M**1**  Supplementary Data 1
Genes (25): CCND2 CCNE1 CD44 CXCR4 E2F3 EDN1 EZH2 FGF18 FGFR1 FYN HEY1 ITGAV JAG1 JAG2 MMP9 NOTCH1 PDGFA PTK2 SPP1 STC1 TNFAIP6 TYMP VAV2 VCAN VEGFA

Column: 41467_2023_36310_MOESM4_ESM.xlsx-gene_signature-Unnamed_5
Caption: cells, antigen-presenting, pro-angiogenic, phagocytotic, pro-inflammatory, anti-inflammatory, and proliferative function gene signatures for myeloid cells, M**1**  Supplementary Data 1
Genes (5): MCM2 MCM4 MCM5 MCM6 MKI67

Column: 41467_2023_36310_MOESM4_ESM.xlsx-gene_signature-Unnamed_6
Caption: cells, antigen-presenting, pro-angiogenic, phagocytotic, pro-inflammatory, anti-inflammatory, and proliferative function gene signatures for myeloid cells, M**1**  Supplementary Data 1
Genes (14): CD36 CD74 HLA-A HLA-B HLA-C HLA-DOA HLA-DOB HLA-DPB1 HLA-DRA HLA-DRB1 HLA-DRB5 TAP1 TAP2 TAPBP

Column: 41467_2023_36310_MOESM4_ESM.xlsx-gene_signature-Unnamed_8
Caption: cells, antigen-presenting, pro-angiogenic, phagocytotic, pro-inflammatory, anti-inflammatory, and proliferative function gene signatures for myeloid cells, M**1**  Supplementary Data 1
Genes (43): ARL4C BIN2 C1orf162 C1orf21 CCND3 CD300A CST7 CTSW CX3CR1 EFHD2 EMP3 FCGR3A FCRL6 FGFBP2 FGR GNLY GZMA GZMB GZMH GZMK IFNG IL17A IL17F IL2 KLRB1 KLRD1 KLRF1 KLRG1 KLRK1 LAMTOR3 NKG7 PLAC8 PLEK PRF1 RIPOR2 S1PR1 S1PR5 SAMD3 SORL1 SPON2 STK38 TGFBR3 TYROBP

Column: 41467_2023_36310_MOESM4_ESM.xlsx-gene_signature-Unnamed_9
Caption: cells, antigen-presenting, pro-angiogenic, phagocytotic, pro-inflammatory, anti-inflammatory, and proliferative function gene signatures for myeloid cells, M**1**  Supplementary Data 1
Genes (24): CD5 CDC25B CTLA4 EBI3 ENTPD1 FOXP3 IKZF2 IL10 IL10RA IL12A IL2RA ITGAE IZUMO1R LAG3 LGALS1 LRRC32 NT5E RTKN2 SELL STAT5A STAT5B TGFB1 TNFRSF18 TNFRSF4

Column: 41467_2023_36310_MOESM4_ESM.xlsx-gene_signature-Unnamed_10
Caption: cells, antigen-presenting, pro-angiogenic, phagocytotic, pro-inflammatory, anti-inflammatory, and proliferative function gene signatures for myeloid cells, M**1**  Supplementary Data 1
Genes (30): ARNT BTLA CD200 CD200R1 CD274 CD276 CD47 CD96 CTLA4 ENTPD1 EOMES ETV1 HAVCR2 HOPX IDO1 KIR2DL4 LAG3 LAYN LGALS9 NECTIN2 NFATC1 PAG1 PDCD1 PDCD1LG2 SLA TIGIT TOX TOX2 VSIG4 VSIR

Column: 41467_2023_36310_MOESM4_ESM.xlsx-gene_signature-Unnamed_12
Caption: cells, antigen-presenting, pro-angiogenic, phagocytotic, pro-inflammatory, anti-inflammatory, and proliferative function gene signatures for myeloid cells, M**1**  Supplementary Data 1
Genes (11): ALDH1A1 ATXN1 CD164 CD34 CD9 ITGB1 KIT SOX2 SOX4 SOX9 ZFX

Column: 41467_2023_36310_MOESM4_ESM.xlsx-gene_signature-Unnamed_13
Caption: cells, antigen-presenting, pro-angiogenic, phagocytotic, pro-inflammatory, anti-inflammatory, and proliferative function gene signatures for myeloid cells, M**1**  Supplementary Data 1
Genes (71): ATG10 ATG101 ATG12 ATG13 ATG14 ATG16L1 ATG4A ATG4B ATG4C ATG5 ATG7 ATG9A ATG9B CHMP2B CHMP4A CHMP4B CHMP4C CHMP6 DYNC1I2 DYNC1LI2 GABARAP GABARAPL1 GABARAPL2 LAMP2 LAMTOR1 LAMTOR3 LAMTOR5 MAP1LC3A MAP1LC3B MFN2 MTMR14 MTMR3 NBR1 PINK1 PLIN3 PRKAA1 PRKAB1 PRKAB2 PRKAG1 PRKAG2 PRKN RB1CC1 RHEB RNASE1 RPTOR RRAGA RRAGB RRAGC SQSTM1 SRC TSC1 TSC2 TSG101 TUBA1A TUBB1 TUBB2A TUBB2B TUBB4A UBAP1 UBC UBE2V1 ULK1 USP30 UVRAG VCP VPS37B VPS37C WDR45 WDR45B WIPI1 WIPI2

Column: 41467_2023_36310_MOESM4_ESM.xlsx-gene_signature-Unnamed_14
Caption: cells, antigen-presenting, pro-angiogenic, phagocytotic, pro-inflammatory, anti-inflammatory, and proliferative function gene signatures for myeloid cells, M**1**  Supplementary Data 1
Genes (6): MLST8 MTOR RPS6KA1 RPS6KB1 TELO2 TTI1

Column: 41467_2023_36310_MOESM4_ESM.xlsx-gene_signature-Unnamed_15
Caption: cells, antigen-presenting, pro-angiogenic, phagocytotic, pro-inflammatory, anti-inflammatory, and proliferative function gene signatures for myeloid cells, M**1**  Supplementary Data 1
Genes (11): ANXA1 DNPH1 HNRNPH3 ID2 MDK MUC6 NME2 PHGR1 SLC5A1 SOD1 TAGLN2

Column: 41467_2023_36310_MOESM5_ESM.xlsx-Fig_5e-Unnamed_3
Genes (6): CD274 LGALS9 MIF PDCD1LG2 SIGLEC10 VSIR

Column: 41467_2023_36310_MOESM5_ESM.xlsx-Fig_5h-Unnamed_3
Genes (9): CD47 CD96 CTLA4 HAVCR2 LAG3 PDCD1 TIGIT TNFRSF1B VSIR
